Paper: PMC8572782
Gene lists read by software from the paper's tables and supplementary files (Rummagene). Names were converted to human gene symbols, whatever the organism studied; row order is not kept.

Column: JCMM-25-10313-s001.docx-1-Genes
Caption: (Tiangen) according to the manufacturer's instructions. The PCR amplification primers are listed in Table **S1**  Supplementary Material  Click here for additional data file
Genes (17): CCR5, ANO5, FGF5, APOE, TYR, SRY, MSTN, CRYAA, DMD, PHEX, OTC, HOXC13, DMP1, GJA8, GCK, FBN1, LMNA

Column: JCMM-25-10313.nxml--Gene_name
Caption: mutant rabbit lines generated using CRISPR‐Cas9 or BEs were utilized in this study (Table **1**)  Summary of the CRISPR induced a p53 expression changes in rabbitsCD300LFXISTFAM83hDMDFBN1DMP1TYRFUT1OTC
Genes (7): TYR, CD300LF, OTC, FUT1, FBN1, DMP1, DMD
